Paper: PMC7646843
Gene lists read by software from the paper's tables and supplementary files (Rummagene). Names were converted to human gene symbols, whatever the organism studied; row order is not kept.

Column: Supplementary_Data1.xlsx-Supplementary_table_I-Unnamed_3
Caption: proteins were identified, among which 18 were upregulated (>1.5) and 93 were downregulated (<0.75; **Table SI**)  Supporting Data
Genes (109): ACAD9 ACP2 AIFM1 ALCAM APMAP ASPH ATP1B1 ATP5MG ATP6V0D1 AURKAIP1 BMS1 BSG C1QBP CARS2 CD44 CDK1 CDKN2A CLIP1 CLPX CS CSPG4 CTSS CYB5B CYBA DBNL DDOST DHRS7 DHX30 DLD DNAJA3 ECH1 ERLIN1 ERO1A ETHE1 EWSR1 FKBP10 FUS GANAB GIGYF2 GLS GNS GOLIM4 GSTK1 GTF2F1 HDAC2 HM13 HNRNPR HSD17B4 HYOU1 ITGA5 ITGB4 KIF2A LARS2 LPCAT1 LSG1 MCCC2 MDH2 MLEC MMUT MRPL21 MRPL54 MYDGF NARS2 NCEH1 NDRG1 NDUFA10 NUP210 OAT PARP1 PCYOX1 PDHA1 PDHB PHB2 PNPT1 POLDIP2 PPP1R12A PSMA1 PTPMT1 S100A11 S100A6 SEC62 SERINC1 SERPINH1 SFXN3 SLC25A1 SLC7A5 SLCO3A1 SLK SLTM SMARCA4 SMARCA5 SRI SRRM1 SSR1 SSRP1 STMN1 STT3A TAGLN2 TECR TMEM109 TMPO TOP1 TOP2A TRRAP TUFM UBE2K USP39 YBX3 ZNF598
